Gene lists read by software from the paper's tables and supplementary files (Rummagene). Names were converted to human gene symbols, whatever the organism studied; row order is not kept.

Genes (139): ABCC1, ACSF2, ACSL3, ACSL4, ACVR1B, AIFM2, AKR1C1, AKR1C2, AKR1C3, ALOX12, ALOX12B, ALOX15, ALOX15B, ALOX5, ALOXE3, ANO6, ATF3, ATF4, ATG13, ATG3, ATG5, ATG7, ATM, ATP5MC3, BACH1, BAP1, BECN1, BID, BMAL1, BRD4, CA9, CARS1, CAV1, CBS, CD44, CDKN1A, CDKN2A, CDO1, CHAC1, CHMP5, CHMP6, CISD1, CISD2, CS, DPP4, EGFR, EGLN2, ELAVL1, EMC2, ENPP2, EPAS1, FADS2, FANCD2, FH, FLT3, FTH1, FTMT, G6PD, GCH1, GCLC, GLS2, GOT1, GPX4, HELLS, HIF1A, HILPDA, HMGB1, HMOX1, HSF1, HSPA5, HSPB1, IDH1, IFNG, IREB2, ISCU, KEAP1, LAMP2, LONP1, LPCAT3, LPIN1, MAPK1, MAPK14, MAPK3, MAPK8, MAPK9, MIOX, MT1G, MTDH, MTOR, MUC1, MYB, NCOA4, NF2, NFE2L2, NFS1, NOX4, NQO1, OTUB1, PANX1, PEBP1, PGD, PHKG2, PIK3CA, PML, PRDX6, PRKAA1, PRKAA2, PROM2, PTGS2, RB1, RPL8, SAT1, SCD, SCP2, SESN2, SLC1A5, SLC38A1, SLC3A2, SLC40A1, SLC7A11, SOCS1, SQSTM1, SRC, STAT3, TF, TFR2, TFRC, TGFBR1, TLR4, TMBIM4, TNFAIP3, TP53, TP63, ULK1, ULK2, VDAC2, YY1AP1, ZEB1, ZFP36
Column: mmc2.xlsx-Supplementary_Table_1-Supplementary_Table_1_The_detailed_information_for_149_ferroptosis-related_genes_from_the_Ferrdb_database
Caption: (Figure 1A). Because the ferroptosis-related genes obtained from the FerrDb database were experimentally validated (**Table S1**)  Table S1. The detailed information for 149 ferroptosis-related genes from the FerrDb database

Genes (140): ABCC1, ACSF2, ACSL3, ACSL4, ACVR1B, AIFM2, AKR1C1, AKR1C2, AKR1C3, ALOX12, ALOX12B, ALOX15, ALOX15B, ALOX5, ALOXE3, ANO6, ATF3, ATF4, ATG13, ATG3, ATG5, ATG7, ATM, ATP5MC3, BACH1, BAP1, BECN1, BID, BMAL1, BRD4, CA9, CARS1, CAV1, CBS, CD44, CDKN1A, CDKN2A, CDO1, CHAC1, CHMP5, CHMP6, CISD1, CISD2, CS, DPP4, EGFR, EGLN2, ELAVL1, EMC2, ENPP2, EPAS1, FADS2, FANCD2, FH, FLT3, FTH1, FTMT, G6PD, GCH1, GCLC, GLS2, GOT1, GPX4, HELLS, HIF1A, HILPDA, HMGB1, HMOX1, HSF1, HSPA5, HSPB1, IDH1, IFNG, IREB2, ISCU, KEAP1, LAMP2, LONP1, LPCAT3, LPIN1, MAPK1, MAPK14, MAPK3, MAPK8, MAPK9, MIOX, MT1G, MTDH, MTOR, MUC1, MYB, NCOA4, NF2, NFE2L2, NFS1, NOX4, NQO1, OTUB1, PANX1, PEBP1, PGD, PHKG2, PIK3CA, PML, PRDX6, PRKAA1, PRKAA2, PROM2, PTGS2, RB1, RPL8, SAT1, SCD, SCP2, SESN2, SLC1A5, SLC38A1, SLC3A2, SLC40A1, SLC7A11, SOCS1, SQSTM1, SRC, STAT3, TAFAZZIN, TF, TFR2, TFRC, TGFBR1, TLR4, TMBIM4, TNFAIP3, TP53, TP63, ULK1, ULK2, VDAC2, YY1AP1, ZEB1, ZFP36
Column: mmc2.xlsx-Supplementary_Table_1-Unnamed_2

Genes (44): ACSL4, AKR1C1, ALOX12, ALOX15B, ALOX5, ATM, BID, BMAL1, BRD4, CA9, CAV1, CBS, CD44, CDKN2A, CHAC1, CISD2, DPP4, FADS2, GCLC, GPX4, HELLS, HMOX1, LAMP2, LPIN1, MAPK3, MT1G, MUC1, OTUB1, PANX1, PGD, PRKAA2, PTGS2, SCP2, SESN2, SLC3A2, SLC7A11, SOCS1, TF, TFRC, TLR4, TNFAIP3, TP63, ZEB1, ZFP36
Column: mmc3.xlsx-45_Overlap-ENPP2
Caption: datasets (Figure 1B). Relevant details of all gene lists and overlap are available in **Table S2**  Table S2. Gene lists of four datasets and overlaped genes

Paper: PMC8080401
